Paper: PMC8590626
Source: Rummagene, which extracts columns of genes from supplementary tables. Genes are given as human symbols even where the study used another organism, and not in the table's order.

Column: 12863_2021_1001_MOESM1_ESM.xlsx-Sheet1-Unnamed_1
Caption: Additional file 1
Genes (7): CR1, MPO, ELANE, C5AR1, AGER, CTSG, HMGB1
